Paper: PMC9157122
Gene lists read by software from the paper's tables and supplementary files (Rummagene). Names were converted to human gene symbols, whatever the organism studied; row order is not kept.

Column: iyac055_supplementary_material.docx-8-Table_S9_Phenotypic_proportions_of_progeny_of_a_cross_of_homozygous_resistant_line_Agcd_Δ11_14_males_to_homozygous_female_AgTP13
Caption: drive system targets the second chromosome, autosomal cardinal (cd) gene ortholog (Agcd, AGAP003502; VectorBase; **Supplementary Table 1**)  Click here for additional data file
Genes (6): ATP5PF, F2, F3, F5, F7, F8

Column: iyac055_supplementary_material.docx-9-Table_S10_Phenotypic_proportions_of_progeny_of_crosses_of_male_homozygous_resistant_line_AgcdΔ11_to_female_X1-WT
Caption: drive system targets the second chromosome, autosomal cardinal (cd) gene ortholog (Agcd, AGAP003502; VectorBase; **Supplementary Table 1**)  Click here for additional data file
Genes (8): ATP5PF, F10, F2, F3, F5, F7, F8, F9
